Paper: PMC8202205 (part 8 of 10)
Gene lists read by software from the paper's tables and supplementary files (Rummagene). Names were converted to human gene symbols, whatever the organism studied; row order is not kept.

Column: NIHMS1706275-supplement-Table_S1.xlsx-Def_End_D4_GATA6-dependent-SYMBOL
Caption: the differentiation process by an assay for transposase accessible chromatin with high-throughput sequencing (ATAC-seq) (**Table S1**)
Genes (2414): AADAT, AAGAB, AASDHPPT, ABCA1, ABCA6, ABCB5, ABCC4, ABCC8, ABCG1, ABHD4, ABI3BP, ABLIM3, ABR, ABTB3, ACACA, ACKR4, ACO1, ACOT12, ACOT7, ACSL3, ACTBL2, ACTL7B, ACTRT1, ACVR1, ACVR1C, ACVR2A, ACVR2B, ADAM12, ADAM28, ADAM7, ADAM9, ADAMTS15, ADAMTS18, ADAMTS19, ADAMTS6, ADAMTSL2, ADAR, ADAT2, ADCY1, ADCY8, ADD3, ADGRA3, ADGRB3, ADGRF1, ADGRG1, ADGRG4, ADGRG6, ADGRL1, ADGRL3, ADGRL4, ADGRV1, ADH1B, ADH5, ADPGK, ADRA1A, ADRA2A, ADRB2, AEBP2, AFAP1L1, AFAP1L2, AFF2, AFM, AGA, AGAP1, AGBL1, AGMO, AGPAT3, AGTPBP1, AGTR1, AHCYL2, AHNAK, AHSG, AICDA, AIMP1, AJAP1, AKAP11, AKAP12, AKAP13, AKAP19, AKIRIN2, AKR1B1, ALCAM, ALDH1A1, ALDH1A2, ALDH1L1, ALDH2, ALDH8A1, ALDOB, ALG10, ALG14, ALK, ALKAL2, ALOX5AP, ALPK1, AMBRA1, AMIGO3, AMN1, AMOTL1, AMOTL2, AMTN, ANGPT2, ANGPTL1, ANGPTL3, ANGPTL7, ANK2, ANK3, ANKDD1A, ANKFN1, ANKH, ANKMY2, ANKRD11, ANKRD2, ANKRD22, ANKRD30A, ANKRD31, ANKRD44, ANKRD46, ANKRD50, ANKRD55, ANKRD6, ANKS1A, ANKS1B, ANO10, ANO3, ANO4, ANO5, ANXA1, ANXA13, ANXA2, AOPEP, AP1S3, AP2A2, AP3B1, AP4S1, APBB1IP, APBB2, APCS, APLN, APOB, APOBEC3G, APOBEC4, APP, AQP1, ARAP2, ARB2A, ARFGAP3, ARFGEF2, ARG1, ARHGAP1, ARHGAP15, ARHGAP18, ARHGAP24, ARHGAP32, ARHGAP42, ARHGDIB, ARHGEF16, ARHGEF28, ARHGEF3, ARHGEF4, ARHGEF7, ARID1B, ARL4A, ARL5B, ARL6, ARL6IP6, ARMC3, ARMC6, ARPP21, ARRDC3, ARSI, ARV1, ARX, ASAP1, ASB3, ASB5, ASB7, ASCC3, ASCL1, ASH2L, ASTN1, ATOH1, ATP10B, ATP11B, ATP12A, ATP1A1, ATP1B1, ATP23, ATP2B2, ATP2B4, ATP5F1A, ATP5MC3, ATP6V0A2, ATP6V1G1, ATP6V1G3, ATPAF2, ATRNL1, ATXN1, ATXN10, ATXN7L1, ATXN7L3B, AUTS2, AVL9, B3GALT2, BACH1, BACH2, BAGE3, BAIAP2L1, BANK1, BASP1, BATF3, BBOX1, BBS10, BBS9, BBX, BCAR1, BCAR3, BCAT1, BCHE, BCKDHB, BCL10, BCL2, BCR, BDH1, BEGAIN, BFSP1, BICDL1, BIN1, BIRC6, BLTP1, BLTP3B, BMAL1, BMERB1, BMP2, BMP4, BMP5, BMPER, BMPR1B, BNC1, BNIP3, BOC, BPNT2, BRAT1, BRINP1, BRINP2, BRINP3, BRSK2, BTBD3, BTBD7, BTBD9, BTC, BTG3, BUD13, C10orf90, C11orf71, C11orf87, C12orf42, C12orf75, C16orf78, C16orf82, C18orf54, C1D, C1GALT1, C1QL3, C1QTNF7, C1orf141, C1orf198, C1orf21, C1orf94, C20orf203, C3orf52, C4orf33, C4orf51, C5, C6orf118, C6orf89, C7, C8B, C8orf34, C8orf48, CA10, CA2, CA6, CA8, CACHD1, CACNA1B, CACNA1E, CACNA2D1, CACNA2D3, CACNB2, CACNG4, CACUL1, CADM1, CADM2, CADPS2, CALCRL, CALD1, CAMK2D, CAMKK2, CAMTA1, CAPN2, CAPS2, CASD1, CASK, CASQ2, CAVIN4, CBLB, CBLN2, CCBE1, CCDC112, CCDC12, CCDC125, CCDC150, CCDC175, CCDC178, CCDC179, CCDC186, CCDC196, CCDC197, CCDC25, CCDC34, CCDC73, CCDC85A, CCDC85C, CCDC88B, CCDC90B, CCDC93, CCK, CCKAR, CCKBR, CCL20, CCL25, CCN4, CCNE2, CCNG1, CCNH, CCPG1, CCSER2, CD160, CD226, CD28, CD47, CD83, CDC40, CDC42EP1, CDC42EP3, CDC73, CDH10, CDH11, CDH18, CDH2, CDH20, CDH6, CDH7, CDH8, CDH9, CDHR3, CDIN1, CDK14, CDK15, CDK18, CDK2AP1, CDK6, CDKAL1, CDKL4, CDKN2AIP, CDKN3, CDO1, CDRT4, CDYL, CELA3B, CELF2, CEMIP2, CENPC, CENPE, CENPW, CEP135, CEP164, CEP19, CEP44, CEP78, CERKL, CERS3, CETN1, CFAP20DC, CFAP299, CFAP300, CFAP410, CFAP418, CFAP58, CFAP61, CFAP77, CFLAR, CGGBP1, CGNL1, CHAD, CHD2, CHD3, CHD7, CHL1, CHML, CHRM2, CHRM3, CHST1, CHST15, CHST4, CHSY3, CIMIP1, CIMIP6, CLASP1, CLDN17, CLDN3, CLEC14A, CLEC16A, CLEC19A, CLEC2L, CLIC5, CLMN, CLPTM1L, CLSTN2, CLU, CLVS1, CLVS2, CLXN, CMTM3, CNBD1, CNOT12, CNOT2, CNOT6L, CNTN1, CNTN3, CNTN4, CNTN5, CNTNAP3B, CNTNAP4, CNTNAP5, COBL, COL11A1, COL12A1, COL14A1, COL19A1, COL1A2, COL22A1, COL24A1, COL4A1, COL4A4, COL4A6, COL6A3, COL6A5, COL6A6, COL8A1, COL9A1, COLEC12, COMMD10, COMMD8, COMMD9, COP1, COX16, COX7B2, COX7C, CPA1, CPA5, CPA6, CPAP, CPD, CPED1, CPLANE1, CPNE4, CPNE7, CPNE8, CPO, CPQ, CPSF4L, CPSF6, CPXCR1, CRABP1, CRACD, CRADD, CRBN, CREB5, CREG1, CRH, CRHBP, CRHR1, CRIP3, CRISP2, CRISPLD1, CROCC, CRYAA, CRYBB1, CSMD1, CSMD3, CSNK1A1L, CSNK1D, CSNK2A3, CSPP1, CSRP1, CST2, CST7, CSTPP1, CT45A3, CTDSP2, CTNNA2, CTNNB1, CTNND2, CTSL, CTSO, CTTNBP2, CTXN3, CWF19L2, CWH43, CXCL2, CXXC4, CYFIP1, CYLC2, CYP19A1, CYP26A1, CYP26B1, CYP27A1, CYP2C18, CYP2D6, CYP2E1, CYP2R1, CYP2S1, CYP3A43, CYP7B1, CYRIA, CYTIP, CYYR1, DAAM1, DAAM2, DAB1, DAB2, DACH1, DACT1, DAOA, DAP, DAZL, DBN1, DCC, DCDC1, DCLK2, DCN, DCSTAMP, DCX, DDHD1, DDX1, DDX18, DDX47, DDX60L, DEFB112, DEMA1, DENND1A, DENND2A, DENND2B, DENND2C, DENND5A, DEPDC1B, DERA, DGKB, DHFR, DHFR2, DHX35, DHX57, DHX9, DIAPH3, DICER1, DIP2C, DIPK2A, DIPK2B, DIRAS2, DKK1, DKK2, DLG1, DLG5, DLGAP1, DLST, DLX2, DMAC1, DMD, DMRT2, DNAH14, DNAH5, DNAH9, DNAJC10, DNHD1, DNMBP, DOCK10, DOCK4, DOCK8, DOK5, DOK6, DPF3, DPP10, DPP4, DPP6, DPPA5, DPYS, DRC3, DRD2, DSEL, DST, DTNA, DTNBP1, DTWD2, DUSP10, DUSP26, DUSP4, DUSP5, DUSP6, DYNC2H1, DYRK2, DYSF, E2F3, E2F7, EBF1, EBF2, EBF3, EBLN2, ECHDC3, ECI2, ECM2, EDA, EDEM3, EDIL3, EDN3, EEF1G, EEF2KMT, EFCAB13, EFNA5, EFR3A, EGFL7, EGFR, EGR3, EHD3, EIF2AK1, EIF2AK3, EIF2S2, EIF4A2, EIF4E, EIPR1, ELAVL2, ELAVL4, ELF1, ELL2, ELMO1, ELOVL5, EMB, EML1, EML5, EMP1, ENDOV, ENPEP, ENPP2, ENTHD1, ENTREP2, EOMES, EPAS1, EPB41, EPB41L2, EPB41L5, EPC2, EPCAM, EPHA3, EPHA4, EPHA6, EPHA7, EPHB1, EPM2A, EPS8L2, ERC2, ERCC4, ERCC6L2, ERG28, ERGIC1, ERICH3, ERN2, ERRFI1, ESR1, ESRRG, ETAA1, ETNK1, ETS1, ETS2, ETV1, ETV3, EVC, EXOC2, EXOC5, EXPH5, EXT1, EXTL2, EXTL3, EYA1, F3, FABP5, FABP6, FAF1, FAM110C, FAM133A, FAM135B, FAM13A, FAM161A, FAM169A, FAM170A, FAM180A, FAM181B, FAM209B, FAM222A, FAM234B, FAM241A, FAM47B, FAM81B, FAM9B, FAN1, FAP, FARP1, FAT3, FBH1, FBN2, FBXL17, FBXL4, FBXL7, FBXO17, FBXO33, FBXO34, FBXO39, FBXO4, FBXW11, FBXW12, FBXW7, FCRL5, FER, FERMT1, FEZ2, FGD6, FGF12, FGF13, FGF14, FGF16, FGF2, FGF7, FGFR1, FGFR2, FHIT, FHL1, FHL5, FHOD3, FIBIN, FIGN, FIGNL1, FKBP1A, FLG2, FLNB, FLRT2, FLRT3, FMN2, FMOD, FN1, FNDC1, FNDC9, FOXA2, FOXC1, FOXE1, FOXG1, FOXI2, FOXI3, FOXP1, FOXP2, FOXQ1, FRG1, FRMD4A, FRMD5, FRRS1, FRS2, FRY, FRYL, FSCB, FSHR, FSIP1, FSIP2, FSTL4, FSTL5, FTMT, FTO, FYB1, FZD1, FZD5, FZD8, G2E3, GABRA6, GABRB1, GABRG1, GABRG2, GABRG3, GAD2, GADD45B, GADL1, GALC, GALK2, GALNT10, GALNT14, GALNT2, GALNT7, GALNTL6, GAP43, GAREM2, GARIN1B, GARIN6, GAS1, GASK1B, GATA3, GATA4, GATB, GBA3, GBE1, GBX2, GC, GCA, GCFC2, GCLM, GCNT1, GDAP1L1, GDF11, GDPD4, GFRA1, GFRA2, GFRA3, GGPS1, GHITM, GIMAP6, GIN1, GJA1, GJB5, GJD2, GLDC, GLIPR2, GLIS3, GLP2R, GLRA1, GLRB, GLRX2, GLRX3, GLS, GLT1D1, GLYCTK, GMCL1, GMPR, GNAL, GNAT3, GNB1, GNB3, GNG4, GNGT1, GNLY, GNPTAB, GOLIM4, GOLM1, GORAB, GPALPP1, GPAM, GPAT3, GPATCH2L, GPC1, GPCPD1, GPD2, GPHB5, GPM6A, GPM6B, GPR137B, GPR141, GPR156, GPR15LG, GPR161, GPR26, GPR31, GPR37, GPR88, GPX7, GRAMD2B, GREB1, GREB1L, GRIA1, GRIA3, GRIA4, GRID2, GRIK2, GRIN2A, GRIP1, GRIP2, GRM3, GRM7, GRM8, GRPR, GRXCR1, GSC, GSE1, GSG1, GSN, GSTO2, GTF2I, GUCA1C, GUCY1A1, GUCY1B1, GUCY2D, GULP1, GYPA, GYPC, GYPE, H1-1, H3-4, HAAO, HABP2, HACD4, HAPLN1, HAPSTR1, HAS2, HAUS4, HCCS, HCN1, HCN2, HCRTR2, HDAC9, HDGFL1, HERPUD2, HEXB, HGF, HHAT, HHLA1, HIF3A, HINT1, HIVEP2, HIVEP3, HLA-B, HMBOX1, HMGA1, HMGB4, HMGCS2, HNF1B, HNF4G, HNMT, HOXB1, HOXD3, HPGD, HS1BP3, HS2ST1, HS3ST1, HS3ST2, HS3ST3A1, HS3ST4, HS3ST5, HS6ST1, HS6ST3, HSD17B4, HSPA8, HSPH1, HTATIP2, HTR1A, HTR1B, HTR1D, HTR1E, HTR1F, HTR2A, HUS1B, HYDIN, HYI, ICA1, ICE1, IFNG, IFNGR1, IFT56, IFT81, IGFBP3, IGFBP7, IGSF21, IGSF6, IKZF2, IL15, IL1RAP, IL1RAPL1, IL1RN, IL2, IL20RA, IL33, IL36R, IL5RA, IL7, IL7R, ILDR1, IMPA1, IMPG2, INCENP, INO80D, INPP4A, INPP4B, INSM1, INVS, IPMK, IPO8, IQCF5, IQCJ-SCHIP1, IQSEC1, IRAK1BP1, IRS2, IRX1, ISG20, ISL1, ISOC1, ISX, ITGA1, ITGA3, ITGA6, ITGA9, ITGAD, ITGAV, ITGB6, ITGBL1, ITIH6, ITK, ITLN1, ITPR1, ITPRID1, IZUMO1R, IZUMO3, JADE1, JAK1, JAM2, JAML, JARID2, JAZF1, JCAD, JMJD1C, JMY, JUN, KANSL1, KARS1, KATNIP, KBTBD8, KCNA1, KCNAB1, KCNB2, KCNC2, KCNG1, KCNH2, KCNH8, KCNIP4, KCNJ3, KCNK10, KCNK2, KCNMA1, KCNMB2, KCNN2, KCNQ5, KCNS3, KCNT2, KCNU1, KCNV1, KCNV2, KCTD16, KCTD8, KDM4C, KDM5D, KHDRBS2, KHDRBS3, KIAA0040, KIAA1328, KIDINS220, KIF13A, KIF13B, KIF16B, KIF21B, KIF26B, KIF2B, KIF3B, KIF4B, KIF5C, KIRREL1, KIRREL3, KLF4, KLF5, KLF6, KLF7, KLHDC7A, KLHL14, KLHL29, KLHL32, KLHL4, KLRC1, KPLCE, KRABD3, KRAS, KRR1, KRT73, KRTAP19-8, KRTDAP, KYNU, LAMA1, LAMA2, LAMP5, LARGE1, LAYN, LCE1C, LCLAT1, LDLRAD3, LEFTY2, LEMD3, LGALSL, LGI1, LGR5, LGSN, LHFPL2, LHFPL6, LHX1, LHX5, LHX8, LHX9, LIMCH1, LINGO2, LIPF, LIX1, LMNTD1, LMO3, LMO7, LMX1A, LMX1B, LNX2, LOXHD1, LPAR1, LPAR3, LRAT, LRATD1, LRATD2, LRBA, LRCH1, LRFN2, LRFN5, LRIG1, LRIG3, LRMDA, LRP12, LRP1B, LRP2, LRP6, LRRC17, LRRC36, LRRC3B, LRRC43, LRRC4C, LRRC66, LRRC7, LRRC74A, LRRC8B, LRRCC1, LRRIQ3, LRRK1, LRRK2, LRRN3, LRRTM1, LRRTM4, LRTM1, LSAMP, LY6K, LYNX1, LYPD1, LYPD2, LYPD6, LYPD6B, LYPLAL1, LYSMD2, LYST, LYZL1, LYZL4, MAB21L2, MAB21L3, MACROD2, MACROH2A1, MACROH2A2, MADD, MAF, MAFB, MAGEB18, MAGEB2, MAGEF1, MAGI1, MAL2, MAML3, MAN2A1, MANEA, MAP3K1, MAP3K13, MAP3K14, MAP3K7, MAP4, MAP4K3, MAPK10, MAPKAP1, MARCKS, MAST4, MAT2B, MATN2, MB21D2, MBD2, MBD3, MBD4, MBL2, MBNL2, MC2R, MC5R, MCC, MCF2L2, MCTP1, MCTP2, MDFIC, MDGA2, MDH1, MED12L, MED6, MEF2C, MEGF9, MEIS2, MESD, METTL15, METTL4, MEX3B, MFGE8, MGA, MGAM, MGAM2, MGAT3, MGAT4C, MGMT, MGST2, MIB1, MICAL2, MICALL1, MIER3, MINDY3, MINDY4, MIS18BP1, MITF, MKI67, MKRN1, MLANA, MLLT10, MLNR, MLPH, MMADHC, MMD, MME, MMEL1, MMP16, MMP19, MMUT, MOCS1, MON1B, MORC4, MORF4L2, MOSMO, MOSPD2, MPP7, MPRIP, MPZL1, MRGPRX1, MRGPRX2, MRM1, MROH5, MRPL1, MRPL32, MRPL33, MRPS23, MRPS30, MRPS9, MS4A13, MSANTD1, MSH6, MT3, MTCL1, MTFR2, MTHFD1L, MTHFD2L, MTM1, MTMR14, MTMR7, MTNR1B, MTSS1, MTUS2, MUC13, MUC20, MUC5B, MUSK, MVB12B, MXI1, MYB, MYC, MYCN, MYEOV, MYL2, MYLK, MYO16, MYO18B, MYO1B, MYO3B, MYO5B, MYOF, MYOM3, MYSM1, MYT1L, MYZAP, NAA60, NAALADL2, NAF1, NALCN, NALF1, NAV2, NAV3, NBAS, NBPF9, NCEH1, NCMAP, NCOA1, NCOA2, NDFIP1, NDRG1, NDST1, NDST2, NDST3, NDST4, NDUFAF5, NEB, NEBL, NECTIN1, NECTIN3, NECTIN4, NEGR1, NEK10, NEK2, NELL1, NENF, NES, NEURL1B, NEURL3, NFAM1, NFATC1, NFIA, NFYB, NGFR, NHLRC3, NHS, NHSL3, NIBAN2, NIPAL2, NKAIN2, NKAIN3, NKAIN4, NKX2-2, NLGN1, NLK, NLN, NMBR, NMUR2, NOAZFP, NOCT, NOG, NOS1AP, NOVA1, NOX3, NPAS3, NPEPPS, NPPB, NPSR1, NPVF, NPY, NR0B2, NR1H4, NR1I2, NR2F2, NR3C1, NR3C2, NR4A2, NR4A3, NR5A2, NRCAM, NRG2, NRG3, NRG4, NRIP1, NRN1, NRXN1, NRXN3, NSD1, NSG2, NSMAF, NT5C1B, NT5DC3, NT5E, NTM, NTRK2, NTS, NUAK1, NUBPL, NUDT19, NUF2, NUMB, NUP35, NXN, NXPH1, OAT, OCA2, OCIAD2, OLIG3, OMA1, ONECUT1, OPCML, OR10P1, OR10Z1, OR1M1, OR2Y1, OR4C13, OR4C46, OR4F29, OR51A2, OR52A5, OR5C1, OR5D14, OR5T1, OR6B3, OR6S1, OR6Y1, OR9G4, ORAI1, ORC4, OSBPL3, OSBPL5, OSMR, OSTF1, OTOL1, OTOR, OTUD1, OTUD4, OTUD7A, OXCT1, OXGR1, OXTR, P2RY1, PABIR1, PABIR2, PABPC1, PABPC4L, PABPC5, PACSIN2, PAFAH2, PAG1, PAK1, PAK5, PALLD, PALM2AKAP2, PAMR1, PAN3, PAPOLA, PAPPA, PAPPA2, PAPSS1, PAQR5, PAQR8, PARD3B, PARM1, PARP4, PARVB, PATJ, PAX1, PAX2, PAX6, PAX8, PBX1, PCARE, PCCA, PCDH10, PCDH15, PCDH18, PCDH19, PCDH20, PCDH7, PCDH9, PCF11, PCLO, PCMTD1, PCNX2, PCSK2, PCSK5, PDCD10, PDCD6IP, PDE1C, PDE3A, PDE3B, PDE4B, PDE4DIP, PDE5A, PDE6G, PDE7A, PDE7B, PDE8B, PDE9A, PDGFC, PDGFRA, PDGFRL, PDHA2, PDIA5, PDIA6, PDLIM1, PDLIM5, PDSS1, PDZRN3, PEF1, PEX2, PEX7, PFDN1, PFDN4, PFKP, PGAP1, PGCKA1, PGM3, PHACTR2, PHB1, PHETA1, PHF14, PHF2, PHF3, PHF8, PHLDA1, PHLDB2, PHOX2B, PHYHIPL, PICALM, PID1, PIEZO2, PIK3C2G, PIK3C3, PIK3CA, PIK3R1, PIK3R4, PIK3R6, PIKFYVE, PIRT, PITRM1, PKD1L2, PKHD1, PKIA, PKIB, PKNOX1, PKNOX2, PKP2, PLA2G4A, PLB1, PLCB1, PLCL1, PLCXD3, PLCZ1, PLEK2, PLEKHA6, PLEKHA7, PLEKHD1, PLEKHG6, PLEKHG7, PLEKHM2, PLEKHM3, PLG, PLK2, PLLP, PLN, PLOD2, PLPP3, PLPP4, PLPPR1, PLPPR4, PLSCR2, PLSCR5, PLXDC2, PLXNA1, PLXNA2, PLXNA4, PLXNC1, PMAIP1, PMFBP1, PMPCB, PNLDC1, PNLIP, PNOC, PNRC1, PODN, PODXL, POF1B, POFUT3, POGK, POM121L12, POT1, POTEA, POTED, POU1F1, POU2F3, POU3F2, POU4F1, PPARGC1A, PPDPFL, PPEF1, PPFIA2, PPFIBP1, PPM1L, PPP1R12A, PPP1R12B, PPP1R3A, PPP1R9A, PPP2R3C, PPP3CA, PPP4R3B, PRAG1, PRDM1, PRDM13, PRDM2, PRDM9, PREX1, PRICKLE1, PRIM2, PRIMA1, PRKCA, PRKCB, PRKCH, PRKCQ, PRKD3, PRKN, PRKRA, PRLHR, PRLR, PRMT6, PRNP, PROK2, PROX1, PRR16, PRR20D, PRR20E, PRR32, PRR5-ARHGAP8, PRR5L, PRRC1, PRRT1, PRRT4, PRSS23, PSAT1, PSD2, PSD3, PSEN1, PSMD12, PTBP2, PTCH1, PTCHD4, PTDSS1, PTGER3, PTGER4, PTH2R, PTHLH, PTPN14, PTPRB, PTPRD, PTPRG, PTPRH, PTPRJ, PTPRM, PTPRT, PTPRZ1, PUM1, PVALB, PXDNL, PYCR2, PYDC2, PYROXD1, QKI, QPCT, RAB11FIP1, RAB11FIP2, RAB27B, RAB31, RAB38, RAB39B, RAB3GAP2, RAB3IP, RABGAP1L, RAD51AP2, RAD51B, RAD54L, RAD54L2, RAG2, RAI14, RALGAPA2, RANBP9, RAP1GDS1, RAPGEF2, RARB, RASEF, RASGEF1B, RASGRF1, RASGRF2, RASGRP1, RASSF10, RBFOX1, RBFOX3, RBM19, RBM43, RBMS1, RBMS3, RBMY1J, RBPMS, RBPMS2, RCAN1, RCAN2, RCBTB1, RCN1, REG3G, RELL1, RELN, RERE, RERGL, RESF1, REV1, RFC3, RFX6, RGL1, RGMA, RGMB, RGPD3, RGS1, RGS13, RGS17, RGS18, RGS2, RGS21, RGS3, RGS5, RGS6, RGS7, RGS7BP, RHBDL3, RHOB, RIMS1, RIMS2, RIN3, RIOK2, RIPK2, RIPPLY2, RNASEL, RND3, RNF122, RNF139, RNF152, RNF213, RNF217, RNF32, RNGTT, RNLS, ROBO1, ROBO2, ROCK1, ROR1, ROR2, RORB, RORC, RPA4, RPAIN, RPIA, RPL7, RPN1, RPRM, RPS27A, RPS29, RPS3A, RPS6KA3, RPS6KA6, RRAS2, RREB1, RRP15, RSKR, RSL1D1, RSPH1, RSPO2, RSPO3, RSRC1, RTL4, RTL6, RTP1, RTTN, RUBCNL, RUNX1T1, RXFP3, RYBP, RYR2, RYR3, S100A2, S100A6, S100G, SACK1A, SACK1H, SALL3, SAMD3, SAMD4A, SATB1, SATB2, SAXO2, SAXO4, SCAF8, SCAMP1, SCAND3, SCART1, SCD, SCEL, SCG2, SCGB3A2, SCMH1, SCN2A, SCN5A, SCN7A, SCN8A, SDC3, SDHAF3, SDK1, SDSL, SEC13, SEC61B, SEL1L, SEL1L3, SELENOW, SEMA3C, SEMA3D, SEMA3E, SEMA3F, SEMA6A, SEMA6B, SEMA6D, SERBP1, SERGEF, SERPINB7, SERPINE2, SERPINH1, SESTD1, SETBP1, SETD5, SETMAR, SEZ6L, SFRP5, SGCD, SGCE, SGCZ, SGIP1, SH2B2, SH2D1A, SH2D1B, SH2D6, SH3BGRL, SH3GL2, SH3PXD2A, SH3YL1, SHCBP1L, SHF, SHH, SHISA9, SHISAL2B, SHROOM3, SHTN1, SIDT1, SIL1, SIN3B, SINHCAF, SIPA1L1, SIPA1L2, SIX1, SIX3, SKOR2, SKP2, SLAIN1, SLC10A2, SLC12A2, SLC12A8, SLC13A4, SLC16A7, SLC17A5, SLC1A2, SLC1A3, SLC22A1, SLC22A11, SLC22A15, SLC22A23, SLC22A5, SLC24A2, SLC25A26, SLC28A3, SLC2A1, SLC2A14, SLC2A3, SLC2A9, SLC35A1, SLC35A3, SLC35D1, SLC35F3, SLC35F4, SLC36A4, SLC38A11, SLC38A2, SLC39A10, SLC39A14, SLC39A8, SLC40A1, SLC44A1, SLC4A3, SLC4A4, SLC4A7, SLC6A15, SLC6A4, SLC6A6, SLC7A8, SLC8A1, SLC8A3, SLC9A4, SLC9A5, SLC9A9, SLC9C2, SLCO1B1, SLCO3A1, SLCO4C1, SLCO6A1, SLF1, SLFN12, SLIT2, SLIT3, SLITRK1, SLITRK6, SLN, SLX4IP, SMAD2, SMAD3, SMAD6, SMAD9, SMAP1, SMAP2, SMARCA2, SMARCAD1, SMC2, SMC6, SMG6, SMIM15, SMIM18, SMIM21, SMIM24, SMIM30, SMIM8, SMNDC1, SMOC2, SMYD2, SMYD3, SNAI3, SNRPG, SNRPN, SNTB1, SNTG1, SNX13, SNX16, SNX24, SNX29, SNX30, SNX7, SORBS1, SORBS2, SORCS1, SORCS3, SORL1, SOX1, SOX11, SOX14, SOX17, SOX4, SOX6, SOX9, SP4, SPAAR, SPACA1, SPACA9, SPAG16, SPAG17, SPART, SPATA12, SPATA13, SPATA16, SPATA18, SPATA24, SPATA31C2, SPATS2L, SPDL1, SPEF2, SPIN4, SPINK2, SPINT3, SPMAP1, SPMIP3, SPMIP7, SPOCD1, SPOCK1, SPOCK3, SPON1, SPRED2, SPRR1B, SPRR4, SPSB1, SPTLC3, SQOR, SRC, SREK1, SRGAP3, SRPK2, SSBP3, SSPN, SSR3, SSTR2, ST14, ST18, ST3GAL1, ST3GAL6, ST6GAL2, ST6GALNAC3, ST6GALNAC5, ST8SIA2, ST8SIA4, ST8SIA6, STAC, STAG1, STAM2, STARD13, STARD8, STARD9, STAT4, STC1, STEAP4, STIM2, STK17A, STK17B, STK26, STK31, STK35, STK38, STK38L, STMN2, STPG2, STRN, STS, STX7, STX8, STXBP5L, SUCLA2, SUCLG1, SUCLG2, SUGCT, SUGP2, SULT1A1, SULT1E1, SUPT3H, SV2B, SVIL, SYBU, SYCE1L, SYK, SYNDIG1, SYNDIG1L, SYNE1, SYNJ2, SYT1, SYT4, SYT6, SYTL2, TAAR2, TAAR8, TAC4, TACC2, TACO1, TACR3, TACSTD2, TAF2, TAF4B, TAFA2, TAFA5, TAGAP, TAL2, TANC1, TANC2, TAS2R1, TAS2R16, TAS2R7, TATDN1, TBC1D1, TBC1D14, TBC1D22B, TBC1D4, TBCA, TBCEL, TBL1X, TBL1XR1, TBPL1, TBX18, TBX5, TBXAS1, TCERG1L, TCF4, TCF7L1, TCF7L2, TCHHL1, TDRD3, TDRD7, TECRL, TEKT5, TENM2, TENM3, TENM4, TENT5A, TENT5D, TERF1, TESPA1, TET1, TEX10, TEX13A, TEX29, TEX35, TEX47, TF, TFAP2C, TFCP2L1, TFEC, TFG, TFPI, TGFB1I1, TGFBR1, TGFBR2, TGIF1, TGM3, THBS2, THEMIS, THNSL2, THSD7B, THUMPD3, TIAM1, TIMM44, TINAG, TJP1, TKT, TLE1, TLE3, TLR4, TM4SF18, TM6SF1, TMA16, TMC1, TMC2, TMCC3, TMCO1, TMED10, TMEM100, TMEM115, TMEM121B, TMEM132D, TMEM135, TMEM144, TMEM150C, TMEM158, TMEM163, TMEM182, TMEM200A, TMEM212, TMEM222, TMEM229A, TMEM232, TMEM233, TMEM244, TMEM245, TMEM260, TMEM266, TMEM273, TMEM37, TMEM38B, TMEM40, TMEM47, TMEM65, TMEM72, TMEM86A, TMEM94, TMPRSS11B, TMPRSS11E, TMPRSS15, TMSB4Y, TMTC1, TMTC2, TMX3, TNC, TNFAIP3, TNFAIP8, TNFRSF8, TNFSF11, TNFSF13B, TNFSF18, TNP1, TNR, TNRC6A, TNRC6B, TNS1, TNS3, TOP1, TOP2B, TOP3B, TOP6BL, TOPAZ1, TOX, TP53TG3B, TPCN2, TPK1, TPM1, TPO, TPRA1, TPTE, TRABD2B, TRAF3, TRAK1, TRAM1L1, TRAM2, TRAPPC9, TRDN, TRIB1, TRIB2, TRIL, TRIM16, TRIM25, TRIM36, TRIM42, TRIM54, TRIM55, TRIM64C, TRIM71, TRIO, TRMT9B, TRPA1, TRPC4, TRPC5OS, TRPC7, TRPM3, TRPM6, TRPS1, TSC22D2, TSEN2, TSHZ3, TSLP, TSN, TSPAN18, TSPAN8, TSPYL6, TTC1, TTC29, TTC8, TTLL9, TTR, TTYH3, TUBB6, TUBE1, TUSC1, TWIST1, TWIST2, TXK, TYRP1, UBASH3B, UBE2E2, UBE2G2, UBE2H, UBE2QL1, UBE2W, UBE3D, UBE4A, UBR5, UCHL5, UFL1, UFM1, UGGT2, UGT2B15, UGT2B28, UGT3A2, UGT8, UNC13B, UNC50, UNC5CL, UNC5D, UNC79, UNC93A, UPF3A, UPP1, UQCRB, USH2A, USP15, USP24, USP25, USP34, USP45, USP46, USP9X, UTP14C, UTP18, UTRN, UTS2, VAC14, VANGL1, VASH1, VAV3, VCAN, VCX, VDAC1, VEGFA, VEPH1, VEZT, VGLL4, VIL1, VILL, VIM, VIPR2, VPS13D, VPS37C, VPS54, VRK1, VRK2, VSTM2L, VSTM5, VWA2, VWA3B, VXN, WARS2, WASF3, WDFY4, WDR11, WDR26, WDR44, WDR6, WDR64, WDR72, WDR88, WFDC2, WLS, WNT4, WNT5B, WNT7A, WSCD2, WWOX, XPNPEP1, XPO4, XPR1, XRCC4, XRN1, XYLT1, XYLT2, YAE1, YEATS4, YES1, YPEL2, YPEL5, YTHDC1, YWHAH, YWHAZ, ZBBX, ZBED2, ZBTB20, ZBTB38, ZBTB40, ZBTB47, ZC2HC1B, ZC3HAV1, ZCCHC13, ZCCHC24, ZDHHC17, ZFAT, ZFHX2, ZFHX4, ZFP36L2, ZFPM2, ZFYVE28, ZHX2, ZIC3, ZMAT1, ZMYND11, ZNF169, ZNF175, ZNF217, ZNF219, ZNF251, ZNF273, ZNF326, ZNF365, ZNF385D, ZNF438, ZNF468, ZNF488, ZNF516, ZNF521, ZNF592, ZNF608, ZNF609, ZNF611, ZNF621, ZNF622, ZNF655, ZNF703, ZNF724, ZNF768, ZNF90, ZNRF3, ZPLD1, ZRANB3, ZSWIM4, ZXDA, ZYX

Column: NIHMS1706275-supplement-Table_S5.xlsx-GATA6-enriched_proteins-Table_2_GATA6_interactome_-_RIME_enriched_high_confidence_proteins_with_5-fold_enrichment_over_IgG_controls
Caption: (RIME) to identify proteins that interact with chromatin-bound GATA6 (Figures 6A, 6B, and S6A; **Table S5**)
Genes (170): ACTL6A, ADAR, ADNP, ARID3A, ARID3B, BCLAF1, BEND3, BUB3, CAND1, CBX1, CBX3, CCAR2, CDC5L, CDK1, CHD4, CHERP, CPSF1, CPSF6, CPSF7, CREBBP, CSE1L, CSTF1, CTBP1, CTBP2, DDX1, DDX21, DDX42, DDX46, DDX47, ELAVL1, EOMES, EP300, EWSR1, EXOSC10, FEN1, FIP1L1, FUBP3, GATA4, GATA6, GATAD2A, GATAD2B, GMPS, GTF2I, GTF3C1, GTF3C4, GTPBP4, H2AZ1, H2AZ2, HAT1, HDAC1, HDAC2, HDGF, HMGB2, HMGB3, HNRNPDL, HNRNPH3, HNRNPUL1, HNRNPUL2, IK, IRF2BP1, KDM1A, KLC3, LDB1, LOC102724594, LUC7L, LUC7L2, LUC7L3, MBD3, MCM2, MCM3, MCM4, MCM5, MCM6, MCM7, MDN1, MSH2, MSH6, MTA1, MTA2, MTA3, MTREX, NELFE, NOP56, NOP58, NOSIP, NSUN2, NUDT21, OTX2, PAPSS1, PDS5A, POGZ, PPM1G, PRDM1, PRPF3, PRPF40A, PRPF6, PRPF8, PSIP1, PSME3, PSPC1, RBBP4, RBBP7, RBM12, RBM25, RBM39, RBM4, RNF20, RNPS1, RPA1, RPL23, RPL23A, RPL26, RREB1, RTCB, SAFB, SALL4, SET, SF1, SF3A3, SF3B2, SMARCA1, SMARCA4, SMARCA5, SMARCC1, SMARCD1, SMARCD2, SMARCE1, SMC1A, SMU1, SNRNP40, SNRNP70, SNRPA, SNRPD2, SNW1, SOX17, SRRM2, SRRT, SRSF10, SRSF6, SRSF9, SSRP1, STIP1, SUB1, SUMO2, SUPT16H, SUPT5H, SYNCRIP, TAF15, TAGLN2, TBL1XR1, TCF20, THRAP3, TIAL1, TLE1, TMPO, TOP1, TOP2B, TPR, TRA2B, TRIM24, TRIM33, U2AF1, U2SURP, VRTN, XPO1, XPO5, XRN2, ZBTB10, ZIC3, ZNF326

Column: NIHMS1706275-supplement-Table_S5.xlsx-GATA6-enriched_proteins-Unnamed_4
Caption: (RIME) to identify proteins that interact with chromatin-bound GATA6 (Figures 6A, 6B, and S6A; **Table S5**)
Genes (33): ACAT2, ARID1A, CSNK2A1, CSNK2A3, CSTF3, DCAF7, DPF2, GSE1, KIF4A, LIG3, NUP153, OGT, PBRM1, PLRG1, POLDIP3, RBM15, RPS21, RRP9, SEPHS1, SF3A1, SIN3A, SMCHD1, SSB, SSBP3, SUGP2, TCEA1, TRA2A, USP7, WBP11, WDHD1, ZFR, ZMYM2, ZNF281

Column: NIHMS1706275-supplement-Table_S5.xlsx-GATA6-enriched_proteins-Unnamed_8
Caption: (RIME) to identify proteins that interact with chromatin-bound GATA6 (Figures 6A, 6B, and S6A; **Table S5**)
Genes (35): API5, CALM1, CALM2, CALM3, CARM1, CELF1, CELF2, EIF3F, FAM50A, HNRNPLL, MAGOH, MAGOHB, NAP1L1, PA2G4, PABPN1, POLR2B, PPP1CA, PUF60, RBM3, RBPMS2, RECQL, RNF40, SART3, SF3A2, SMARCB1, SRSF2, TEAD1, TRRAP, U2AF2, UBA1, USP39, XAB2, ZHX2, ZIC2, ZMYM4

Column: NIHMS1706275-supplement-Table_S5.xlsx-All_detected_proteins-Unnamed_1
Caption: (RIME) to identify proteins that interact with chromatin-bound GATA6 (Figures 6A, 6B, and S6A; **Table S5**)
Genes (931): AARS1, AATF, ABCF1, ACAA2, ACACA, ACAT2, ACLY, ACOX1, ACOX3, ACP1, ACTA1, ACTB, ACTC1, ACTG1, ACTL6A, ACTN1, ACTN4, ACTR1A, ACTR2, ACTR3, ADAR, ADNP, AFDN, AGPS, AHCY, AHNAK, AKAP8, AKAP8L, ALDH18A1, ALDOA, ALDOC, ALYREF, ANXA11, ANXA2, ANXA6, APEX1, API5, APOE, ARCN1, ARF1, ARF3, ARF4, ARHGDIA, ARID1A, ARID1B, ARID3A, ARID3B, ARPC1A, ARPC2, ARPC4, ARPC4-TTLL3, ASNS, ATAD3A, ATAD3B, ATIC, ATN1, ATP5F1A, ATP5F1B, ATP5F1C, ATP5PO, AUTS2, BANF1, BAZ1B, BCAS2, BCLAF1, BEND3, BRD2, BRD4, BRIX1, BTF3, BUB3, BUD31, C11orf58, CACYBP, CAD, CALB1, CALD1, CALM1, CALM2, CALM3, CAMK2D, CAND1, CAP1, CAPN1, CAPZA1, CARM1, CBX1, CBX3, CBX5, CCAR1, CCAR2, CCT2, CCT3, CCT4, CCT5, CCT6A, CCT7, CCT8, CDC5L, CDK1, CECR2, CELF1, CELF2, CFL1, CHAMP1, CHD4, CHERP, CHMP4B, CHTOP, CKAP4, CKB, CLIC1, CLTA, CLTC, CMTR1, CNDP2, CNN1, CNN2, CNN3, COPA, COPB1, COPB2, COPG1, COPG2, CORO1C, CPNE3, CPSF1, CPSF3, CPSF6, CPSF7, CREBBP, CRNKL1, CSDE1, CSE1L, CSNK2A1, CSNK2A2, CSNK2A3, CSTF1, CSTF2, CSTF3, CTBP1, CTBP2, CTNNA1, CTNNB1, CTNNBL1, CTNND1, CUL3, CWC15, CWC27, DARS1, DAZAP1, DBN1, DCAF7, DCTN2, DDB1, DDOST, DDX1, DDX17, DDX18, DDX21, DDX23, DDX27, DDX39A, DDX39B, DDX3X, DDX42, DDX46, DDX47, DDX5, DDX52, DDX6, DEK, DHX15, DHX16, DHX30, DHX38, DHX8, DHX9, DIS3, DLD, DLST, DMAP1, DNAJA1, DNAJA2, DNAJB1, DNAJB6, DNAJC7, DNAJC8, DNMT3A, DNMT3B, DPF2, DPYSL2, DPYSL3, DSP, DYNC1H1, DYNLL1, ECPAS, EEF1A1, EEF1B2, EEF1D, EEF1G, EEF2, EFTUD2, EHHADH, EIF2S1, EIF2S2, EIF2S3, EIF2S3B, EIF3A, EIF3B, EIF3C, EIF3D, EIF3E, EIF3F, EIF3G, EIF3I, EIF3L, EIF4A1, EIF4A3, EIF4B, EIF4G1, EIF4H, EIF5, EIF5A, EIF5B, ELAC2, ELAVL1, EMG1, ENO1, EOMES, EP300, EPPK1, EPRS1, ERH, ERLIN2, ESRP1, ESYT1, EVX1, EWSR1, EXOSC10, EZR, FABP5, FAM50A, FASN, FAU, FBL, FEN1, FERMT2, FIP1L1, FKBP4, FKBP5, FLNA, FLNB, FLNC, FSCN1, FUBP1, FUBP3, FUS, FXR1, G3BP1, G3BP2, GAPDH, GATA3, GATA4, GATA6, GATAD2A, GATAD2B, GDI2, GFPT1, GJA1, GLRX3, GMPS, GNAI2, GNL2, GNL3, GRSF1, GSE1, GSTP1, GTF2B, GTF2F1, GTF2I, GTF3C1, GTF3C4, GTF3C5, GTPBP4, H1-5, H2AC11, H2AC12, H2AC14, H2AC7, H2AJ, H2AZ1, H2AZ2, H2BC14, H2BC15, H2BC17, H2BC18, H2BC21, H2BC3, H2BC5, H2BC9, H3C4, H4C1, HAT1, HCFC1, HDAC1, HDAC2, HDGF, HDLBP, HELLS, HINT1, HMG20A, HMGA1, HMGA2, HMGB1, HMGB2, HMGB3, HMGN1, HNRNPA0, HNRNPA1, HNRNPA2B1, HNRNPA3, HNRNPAB, HNRNPC, HNRNPD, HNRNPDL, HNRNPF, HNRNPH1, HNRNPH2, HNRNPH3, HNRNPK, HNRNPL, HNRNPLL, HNRNPM, HNRNPR, HNRNPU, HNRNPUL1, HNRNPUL2, HSD17B10, HSD17B4, HSP90AA1, HSP90AB1, HSP90B1, HSPA1A, HSPA1B, HSPA4, HSPA5, HSPA8, HSPA9, HSPB1, HSPD1, HSPH1, IARS1, IDH1, IGF2BP1, IGF2BP2, IGF2BP3, IK, ILF2, ILF3, ILK, IMMT, IMPDH2, INA, INTS1, IPO5, IQGAP1, IRF2BP1, JUP, KARS1, KDM1A, KDM3B, KHDRBS1, KHSRP, KIF4A, KIF5B, KLC3, KPNB1, KRT1, KRT10, KRT16, KRT18, KRT19, KRT2, KRT5, KRT8, KRT9, L1TD1, LARS1, LASP1, LDB1, LDHA, LDHB, LHX1, LHX5, LIG3, LIN28A, LMNA, LMNB1, LMNB2, LOC102724594, LRPPRC, LRRC47, LRRC59, LRWD1, LSM4, LTA4H, LUC7L, LUC7L2, LUC7L3, MACROH2A1, MACROH2A2, MAGOH, MAGOHB, MAP1B, MAP4, MAPRE1, MATR3, MBD3, MCM2, MCM3, MCM4, MCM5, MCM6, MCM7, MCMBP, MDH2, MDN1, MED12, MIXL1, MLF2, MRE11, MRPL15, MRPL43, MSH2, MSH6, MSN, MSX2, MTA1, MTA2, MTA3, MTHFD1, MTHFD1L, MTREX, MYH10, MYH14, MYH9, MYL12A, MYL12B, MYL6, MYO6, NACA, NACC1, NANS, NAP1L1, NARS1, NASP, NCBP1, NCOA5, NCOR1, NCOR2, NEFM, NELFA, NELFB, NELFCD, NELFE, NES, NIFK, NME1-NME2, NME2, NONO, NOP2, NOP56, NOP58, NOSIP, NPM1, NSUN2, NT5C2, NUCLEOLIN, NUDT21, NUDT4, NUMA1, NUP107, NUP133, NUP153, NUP155, NUP50, NUP93, NXF1, NXN, OAT, OGT, OLA1, OTUB1, OTX2, P4HB, PA2G4, PABPC1, PABPN1, PAFAH1B1, PAICS, PAPSS1, PARP1, PAX6, PBRM1, PCBP1, PCBP2, PCK2, PCNP, PDCD6, PDHA1, PDHB, PDIA3, PDIA6, PDLIM1, PDS5A, PDS5B, PEG10, PFDN2, PFKL, PFKP, PFN1, PGD, PGK1, PHB1, PHB2, PHF14, PHGDH, PHPT1, PIN1, PITX2, PITX3, PKM, PKP2, PLEC, PLRG1, PNN, POGZ, POLD1, POLDIP3, POLR2A, POLR2B, POLR2C, PPIA, PPIB, PPIL3, PPIL4, PPM1G, PPP1CA, PPP1R8, PPP2CA, PPP2CB, PPP2R1A, PPWD1, PRDM1, PRDX1, PRDX2, PRDX3, PRDX6, PRKDC, PRMT1, PRPF19, PRPF3, PRPF4, PRPF40A, PRPF6, PRPF8, PSIP1, PSMA1, PSMA5, PSMA6, PSMA7, PSMA8, PSMC1, PSMC2, PSMC3, PSMC5, PSMC6, PSMD11, PSMD12, PSMD2, PSMD3, PSMD6, PSME3, PSPC1, PTBP1, PTBP2, PTBP3, PUF60, PYCR1, PYCR2, QKI, QRICH1, RAB1A, RAB1B, RACK1, RAD21, RAD50, RAE1, RALY, RAN, RANBP1, RANBP2, RANGAP1, RARS1, RAVER1, RBBP4, RBBP7, RBM10, RBM12, RBM14, RBM15, RBM17, RBM25, RBM3, RBM39, RBM4, RBM6, RBM7, RBM8A, RBMX, RBPMS2, RCC1, RCC2, RCOR3, RECQL, RERE, RFC3, RNF2, RNF20, RNF40, RNH1, RNMT, RNPS1, RPA1, RPL10, RPL10A, RPL11, RPL12, RPL13, RPL13A, RPL14, RPL15, RPL17, RPL17-C18orf32, RPL18, RPL18A, RPL19, RPL21, RPL22, RPL23, RPL23A, RPL24, RPL26, RPL27, RPL27A, RPL28, RPL29, RPL3, RPL30, RPL31, RPL32, RPL34, RPL35, RPL35A, RPL36, RPL37A, RPL38, RPL4, RPL5, RPL6, RPL7, RPL7A, RPL8, RPL9, RPLP0, RPN1, RPN2, RPRD1A, RPS10, RPS11, RPS12, RPS13, RPS14, RPS15, RPS15A, RPS16, RPS17, RPS18, RPS19, RPS2, RPS20, RPS21, RPS23, RPS24, RPS25, RPS26, RPS27, RPS27A, RPS28, RPS29, RPS3, RPS3A, RPS4X, RPS5, RPS6, RPS7, RPS8, RPS9, RPSA, RRBP1, RREB1, RRP9, RSL1D1, RTCA, RTCB, RTRAF, RUVBL1, RUVBL2, SAE1, SAFB, SALL1, SALL2, SALL4, SARNP, SART1, SART3, SCAF8, SEC61A1, SEH1L, SEPHS1, SEPTIN7, SEPTIN9, SERBP1, SERPINB9, SERPINH1, SET, SF1, SF3A1, SF3A2, SF3A3, SF3B1, SF3B2, SF3B3, SF3B6, SFPQ, SHMT1, SHMT2, SIN3A, SLC25A13, SLC25A6, SLC2A3, SMARCA1, SMARCA4, SMARCA5, SMARCAD1, SMARCB1, SMARCC1, SMARCD1, SMARCD2, SMARCE1, SMC1A, SMC2, SMC3, SMC4, SMCHD1, SMN1, SMN2, SMNDC1, SMU1, SND1, SNRNP200, SNRNP40, SNRNP70, SNRPA, SNRPA1, SNRPB, SNRPB2, SNRPC, SNRPD1, SNRPD2, SNRPD3, SNRPE, SNRPN, SNU13, SNW1, SON, SOX17, SPCS2, SPTAN1, SPTBN1, SRRM2, SRRT, SRSF1, SRSF10, SRSF11, SRSF2, SRSF3, SRSF4, SRSF6, SRSF7, SRSF9, SSB, SSBP1, SSBP3, SSRP1, ST13, STAT1, STAU1, STIP1, STRAP, SUB1, SUGP1, SUGP2, SUMO2, SUPT16H, SUPT5H, SUPT6H, SYMPK, SYNCRIP, TAF15, TAGLN, TAGLN2, TARDBP, TBCA, TBCB, TBL1XR1, TBL3, TCEA1, TCERG1, TCF20, TCP1, TDRD7, TEAD1, THRAP3, THUMPD1, TIAL1, TJP1, TKT, TLE1, TLN1, TMOD1, TMPO, TNPO1, TOP1, TOP2B, TPI1, TPM2, TPM4, TPR, TRA2A, TRA2B, TRAP1, TRIM21, TRIM24, TRIM28, TRIM33, TRIM71, TRMT1, TRRAP, TUBA1B, TUBA1C, TUBB, TUBB2A, TUBB2B, TUBB3, TUBB4B, TUBB6, TUFM, TXNDC17, TXNL1, U2AF1, U2AF2, U2SURP, UBA1, UBB, UBC, UBTF, UCHL1, UFD1, UGDH, UPF1, USP11, USP39, USP5, USP7, VARS1, VASP, VCL, VCP, VDAC2, VIM, VRTN, WARS1, WBP11, WDHD1, WDR1, WDR33, WDR5, WDR82, XAB2, XPO1, XPO5, XPOT, XRCC5, XRCC6, XRN2, YARS1, YBX1, YLPM1, YWHAB, YWHAE, YWHAG, YWHAH, YWHAZ, ZBTB10, ZC3H14, ZC3HAV1, ZFR, ZHX2, ZIC2, ZIC3, ZMYM2, ZMYM3, ZMYM4, ZMYND8, ZNF217, ZNF281, ZNF326, ZNF638, ZYX
